Gene lists read by software from the paper's tables and supplementary files (Rummagene). Names were converted to human gene symbols, whatever the organism studied; row order is not kept.

Genes (10): CD37, FCGR2B, CD36, ADORA3, HLA-DRB3, HLA-DQA1, HLA-DRB5, HLA-DMB, LILRB3, FCGR3A
Column: SCI2016-3658798.nxml--Gene_symbol
Caption: process. The majority (71 genes) of these 82 genes were highly expressed in BMMSCs (**Table 3**)  Top ten genes with significantly differential expression involved in immune system process and regulation of immune system process of bone marrow mesenchymal stem cells (BMMSCs) and skin mesenchymal stem cells (SMSCs)HLA-DQA1FCGR2BFCGR3AHLA-DRB3CD36HLA-DRB5CD37LILRB3ADORA3HLA-DMB

Paper: PMC4863123
